Gene lists read by software from the paper's tables and supplementary files (Rummagene). Names were converted to human gene symbols, whatever the organism studied; row order is not kept.

Genes (16): ALS2, ANG, CHMP2B, FIG4, FUS, HNRNPA1, MATR3, OPTN, PFN1, SETX, SIGMAR1, SOD1, SPG11, TARDBP, UBQLN2, VAPB
Column: fmolb-12-1608853.nxml-TABLE_1-Arrangement

Genes (21): ALS2, ANG, ATXN2, CHCHD10, CHMP2B, DCTN1, ERBB4, FIG4, FUS, HNRNPA1, MATR3, OPTN, PFN1, SETX, SIGMAR1, SOD1, SPG11, TARDBP, UBQLN2, VAPB, VCP
Column: fmolb-12-1608853.nxml-TABLE_1-Gene

Paper: PMC12256952
